Gene lists read by software from the paper's tables and supplementary files (Rummagene). Names were converted to human gene symbols, whatever the organism studied; row order is not kept.

Genes (14): ADAMTS1, ATF3, B2M, CCL18, CCN1, CHI3L1, E2F8, EGR2, GUSB, MYBL2, NR4A1, SLCO4C1, TIMD4, WIF1
Column: 41598_2025_96726_MOESM2_ESM.xlsx-Supplementary_Table_S2-Unnamed_2

Genes (2288): A2M, AAMDC, AASS, ABCA13, ABCA4, ABCA6, ABCA7, ABCA8, ABCB10, ABCB11, ABCB6, ABCG1, ABHD6, ABLIM1, ABLIM3, ACACB, ACKR1, ACKR3, ACOT8, ACP3, ACSL6, ACSS3, ACTA2, ACVR2A, ACVRL1, ADA2, ADAM8, ADAMTS1, ADAMTS12, ADAMTS18, ADAMTS5, ADAMTS9, ADAMTSL1, ADAMTSL3, ADARB1, ADCY5, ADD2, ADGRA2, ADGRB3, ADGRE1, ADGRE3, ADGRF5, ADGRG1, ADGRG3, ADGRL2, ADGRL3, ADGRL4, ADH1B, ADIPOQ, ADIPOR1, ADRM1, AEBP2, AFAP1L2, AFDN, AFF2, AGAP2, AGMO, AGPAT1, AGT, AGTPBP1, AGTR1, AGTRAP, AHNAK, AHNAK2, AHSP, AIF1, AK5, AKAP11, AKAP12, AKAP6, AKR1C2, AKT3, ALAD, ALAS1, ALAS2, ALDH1A2, ALDH1L1, ALDH3B1, ALG3, ALOX12, ALOX15, ALOX5, ALOX5AP, AMD1, AMMECR1, AMOT, AMOTL1, AMPD3, ANAPC15, ANGPT2, ANK1, ANK2, ANK3, ANKRD13A, ANKRD22, ANKRD29, ANKRD40, ANKRD42, ANKRD9, ANLN, ANO1, ANO5, ANTXR1, ANXA3, AOAH, AOC3, AP2A1, APAF1, APBB2, APBB3, APEH, APEX1, APMAP, APOBEC3B, APOBEC3C, APOBEC3D, APOBEC3F, APOBEC3G, APOBR, APOD, APOO, APP, AQP1, AQP7, AQP9, AR, ARAP3, AREL1, ARG1, ARHGAP11A, ARHGAP11B, ARHGAP29, ARHGAP30, ARHGAP31, ARHGAP42, ARHGAP44, ARHGAP5, ARHGAP9, ARHGDIB, ARHGEF17, ARHGEF26, ARHGEF28, ARHGEF39, ARID5B, ARL11, ARL15, ARL6, ARL6IP6, ARPC1B, ARPC2, ARPC4, ARPC4-TTLL3, ARRB2, ARRDC4, ARSG, ART4, AS3MT, ASAP3, ASCC2, ASF1A, ASGR2, ASPH, ASPM, ASS1, ATAD2, ATF3, ATG4D, ATG9A, ATOSB, ATP10D, ATP1A2, ATP1B2, ATP23, ATP2A3, ATP5F1D, ATP5MF, ATP6V0A2, ATP6V0B, ATP6V0C, ATP6V0D1, ATP6V0E1, ATP8A1, ATP8B1, ATP8B4, ATP9A, AUNIP, AURKA, AURKB, AVPR1A, AXL, AZIN2, AZU1, B3GALT1, B3GNT8, B4GALT5, B4GAT1, BAG3, BAIAP2L1, BAMBI, BASP1, BBOF1, BBX, BCAM, BCAR1, BCKDK, BCL11A, BCL2L1, BCL2L15, BCL6B, BCORL1, BDH1, BEND7, BEX1, BGN, BHLHE40, BHMT2, BICD2, BID, BIN2, BIRC5, BLID, BLM, BLOC1S1, BLVRB, BMP1, BMP2, BMP3, BMP4, BMP5, BMP6, BMP8A, BMP8B, BMPR1A, BNIP3L, BOC, BOLA2, BORA, BPGM, BPI, BRCA1, BRCA2, BRI3BP, BRIP1, BSG, BST1, BTBD3, BTK, BTNL9, BUB1, BUB1B, C1QB, C1QTNF1, C3AR1, C5AR1, CA1, CA13, CA2, CA5B, CACHD1, CACNA2D1, CADM1, CADM2, CADM3, CADPS2, CALCRL, CALD1, CALHM2, CALHM5, CALM3, CALY, CAMP, CAMSAP2, CAP2, CAPG, CAPN1, CAPN2, CAPN3, CASQ2, CAT, CATSPERT, CAV1, CAV2, CAVIN1, CAVIN2, CAVIN4, CBLB, CC2D2A, CCDC102B, CCDC125, CCDC3, CCDC30, CCDC38, CCDC68, CCDC73, CCDC85C, CCDC90B, CCL18, CCL2, CCL5, CCL8, CCN1, CCN2, CCNA2, CCNB1, CCNB2, CCND1, CCND3, CCNDBP1, CCNE1, CCNE2, CCNF, CCNJ, CCR1, CCR2, CCSER1, CCT8, CD101, CD109, CD151, CD177, CD180, CD200, CD200R1, CD22, CD24, CD244, CD27, CD300A, CD300LF, CD300LG, CD33, CD34, CD37, CD38, CD3D, CD3G, CD48, CD52, CD53, CD5L, CD79A, CD82, CD84, CD8A, CD9, CD93, CD96, CDA, CDC20, CDC25A, CDC25C, CDC42BPA, CDC42BPB, CDC45, CDC6, CDC7, CDCA2, CDCA3, CDCA5, CDCA7L, CDCA8, CDH1, CDH11, CDH13, CDH15, CDH23, CDH5, CDH6, CDK1, CDK15, CDK2, CDK6, CDKN1A, CDKN3, CDON, CEACAM1, CEACAM3, CEACAM4, CEACAM5, CEACAM6, CEACAM8, CEBPE, CENPA, CENPE, CENPF, CENPH, CENPI, CENPM, CENPN, CENPO, CENPQ, CENPU, CENPW, CEP112, CEP152, CEP55, CEP68, CEP85, CFH, CFL1, CHAC2, CHAD, CHAF1B, CHEK1, CHEK2, CHI3L1, CHIC2, CHID1, CHIT1, CHP1, CHPT1, CHRM3, CHST3, CIDEA, CIDEB, CIDEC, CIP2A, CIT, CKAP2, CKAP2L, CKS2, CLC, CLDN11, CLDN5, CLEC12A, CLEC14A, CLEC16A, CLEC1A, CLEC3B, CLEC4D, CLEC4E, CLEC5A, CLGN, CLIC4, CLIC5, CLINT1, CLMP, CLN6, CLOCK, CLPP, CLSPN, CLTCL1, CLU, CMA1, CMPK2, CMTM5, CMTM7, CMYA5, CNKSR3, CNN2, CNN3, CNPPD1, CNTNAP3, CNTNAP3B, COA6, COL11A2, COL12A1, COL13A1, COL15A1, COL1A1, COL1A2, COL25A1, COL2A1, COL4A1, COL5A2, COL9A2, COL9A3, COLEC12, COPE, COPS3, CORO1A, CORO2A, CORO6, COTL1, COX7A1, COX7A2L, COX8A, CPA3, CPE, CPED1, CPOX, CPVL, CR1, CR1L, CREB3L2, CREG1, CRELD2, CRIM1, CRIP1, CRISP3, CRLF3, CRYAB, CS, CSAD, CSF2RA, CSF2RB, CSF3R, CSK, CSNK1E, CSNK1G2, CSRNP1, CSRNP3, CSRP2, CST7, CSTA, CT45A1, CT45A8, CT45A9, CTNNB1, CTNND1, CTNS, CTPS1, CTSA, CTSD, CTSE, CTSF, CTSG, CTSK, CTSW, CTTNBP2NL, CX3CL1, CXCR1, CXCR2, CXCR4, CYB5R4, CYBA, CYC1, CYFIP2, CYP4F2, CYP4F3, CYP4X1, CYRIB, CYSTM1, CYTH3, DAAM2, DAB2IP, DAZAP2, DBF4, DBI, DCAF11, DCAF12, DCK, DCLK2, DCLRE1A, DCLRE1B, DCPS, DCSTAMP, DDAH1, DDIAS, DDIT4, DDR2, DEF6, DEFA4, DEFB106A, DEFB113, DEFB136, DENND2D, DEPDC1, DEPDC1B, DGKA, DHCR7, DHFR, DHRS13, DHRS3, DHRS9, DIAPH3, DIO2, DIP2C, DIPK1C, DIXDC1, DLGAP5, DLL1, DLL4, DLX5, DLX6, DMC1, DMP1, DMTN, DNAJB1, DNAJB4, DNAJC4, DNAJC9, DNASE1L3, DNM2, DNM3, DOCK1, DOCK11, DOCK2, DOCK4, DOCK6, DOCK8, DOCK9, DOK1, DOK3, DOT1L, DPM2, DPT, DPY19L4, DPYSL2, DPYSL3, DRC3, DSG2, DST, DSTN, DTL, DTWD1, DTYMK, DUS4L, DUSP5, DYNC1LI2, DYNC2LI1, DYNLT5, DYRK3, DYSF, DZIP1, E2F1, E2F2, E2F3, E2F4, E2F7, E2F8, EAF1, EAF2, EBF1, EBF2, ECM2, ECSCR, ECT2, EDEM1, EEA1, EFHD1, EFNA1, EFNA5, EFNB2, EFTUD2, EGR1, EGR2, EGR3, EHD2, EHD4, EIF2AK1, EIF4G1, ELANE, ELAPOR2, ELK3, ELOB, EMB, EMCN, EMP1, EMP2, ENAH, ENOX1, ENPEP, ENPP1, ENPP5, ENTPD3, ENTPD7, EPAS1, EPB41, EPB41L1, EPB41L4B, EPB42, EPCAM, EPDR1, EPHA2, EPHA3, EPHA4, EPHX1, EPHX2, EPOR, EPS8, EPX, ERMAP, ERP27, ERP29, ERRFI1, ESAM, ESCO2, ESM1, ETHE1, ETS2, ETV3, ETV6, EVA1C, EVC2, EXO1, EXOC6B, EYA1, EZH2, F8A2, F8A3, F9, FABP2, FABP3, FABP4, FABP5, FADS3, FAM107A, FAM107B, FAM110A, FAM117A, FAM135A, FAM171A1, FAM171B, FAM178B, FAM20C, FAM78A, FANCA, FANCB, FANCD2, FANCI, FAR2, FARP1, FAT1, FAT4, FAXDC2, FBLN1, FBLN2, FBXL2, FBXO16, FBXO32, FBXO5, FBXO7, FBXO9, FBXW5, FCAR, FCER1G, FCGR1A, FCGR3A, FCGR3B, FCMR, FCN1, FECH, FEN1, FERMT2, FERMT3, FGD3, FGD5, FGF12, FGF2, FGFBP2, FGFR1, FGR, FHDC1, FHIP1B, FHL1, FHL3, FHL5, FIGNL1, FILIP1, FILIP1L, FKBP7, FKBP9, FLACC1, FLNB, FLOT2, FLRT2, FLT1, FMO2, FN1, FOSL2, FOXC2, FOXM1, FOXRED1, FPR1, FPR2, FRAT2, FRZB, FST, FURIN, FUT4, FYB1, FZD3, FZD4, FZD8, G6PD, GAB3, GABRA5, GABRB2, GADD45B, GALNT15, GAPDH, GAPT, GARNL3, GAS2L3, GASK1B, GATA1, GBA1, GBP1, GCLC, GCLM, GCNT1, GCNT2, GCSAM, GEN1, GFI1B, GFUS, GGA2, GGH, GGT5, GHR, GINS1, GINS4, GIPC2, GJA1, GJA5, GJC1, GLCCI1, GLDN, GLE1, GLIPR2, GLRX5, GLT1D1, GLT8D2, GMIP, GMNN, GMPR, GNAI1, GNG11, GNG12, GNG5, GOLGA8B, GP1BA, GP5, GPAA1, GPAT3, GPC4, GPHN, GPI, GPIHBP1, GPLD1, GPR132, GPR141, GPR160, GPR174, GPR18, GPRC5B, GPSM2, GPX3, GRAMD1B, GRAP2, GRINA, GRK2, GRK6, GRN, GRPR, GSN, GSPT1, GSR, GSTA4, GSTCD, GSTK1, GSTP1, GTF3C5, GTSE1, GTSF1, GUCD1, GUCY1A1, GUK1, GULP1, GYG1, GYPA, GYPB, GYPC, GYPE, GZMK, H1-0, H1-2, H1-3, H1-4, H1-5, H2AC11, H2AC12, H2AC13, H2AC14, H2AC15, H2AC21, H2AC4, H2AC6, H2AC8, H2AX, H2AZ1, H2BC11, H2BC12, H2BC13, H2BC14, H2BC17, H2BC18, H2BC21, H2BC26, H2BC3, H2BC5, H2BC9, H3C1, H3C10, H3C11, H3C13, H3C15, H3C2, H3C3, H3C7, H3C8, H4C1, H4C11, H4C13, H4C3, H4C5, H4C8, H4C9, HACD3, HAGH, HAL, HAUS6, HBD, HBEGF, HBG2, HBM, HBZ, HCK, HCRTR2, HCST, HDGF, HDHD3, HECW2, HEG1, HEMGN, HEPACAM2, HES1, HEY1, HEY2, HEYL, HHIP, HIGD2A, HJURP, HK1, HK3, HLA-DPB1, HMBS, HMGA1, HMGB2, HMGCLL1, HMGN2, HMMR, HMOX1, HOMER2, HOXA7, HOXB3, HOXB7, HOXC10, HOXD1, HP, HPSE, HRH2, HRH4, HSH2D, HSPA12B, HSPA2, HSPG2, HSPH1, HTR2A, HTRA1, HTRA2, HYAL3, IBSP, ICA1L, ICAM3, ID1, ID3, IDH2, IER2, IFI27, IFI44L, IFIT1B, IFT46, IFT54, IGFBP3, IGFBP5, IGLL1, IGSF11, IGSF6, IKZF1, IKZF3, IL16, IL17RA, IL18RAP, IL2RB, IL2RG, IL33, IL4R, IL5RA, IL6, IL6R, IL6ST, IMPA2, INHBB, INPP5D, INSC, INTS7, INTU, IP6K3, IPCEF1, IQCK, IQGAP2, IRF8, IRS2, IRX3, ISYNA1, ITGA10, ITGA2B, ITGA3, ITGA4, ITGA5, ITGA6, ITGA8, ITGAL, ITGAM, ITGAV, ITGB2, ITGB7, ITGBL1, ITIH5, JAG1, JAM2, JAM3, JAML, JAZF1, JCAD, JPT1, KALRN, KANK1, KAT2B, KBTBD11, KCNA3, KCNAB1, KCNAB2, KCNB1, KCNE3, KCNE4, KCNH2, KCNK3, KCNMA1, KCNT2, KCTD10, KCTD12, KDM1B, KDR, KEL, KIAA0930, KIAA1217, KIAA1671, KIF11, KIF15, KIF18A, KIF18B, KIF1C, KIF20A, KIF20B, KIF22, KIF23, KIF2C, KIF4A, KIFC1, KIRREL1, KITLG, KLF1, KLF10, KLF11, KLF12, KLF2, KLF4, KLF5, KLF9, KLK4, KMT5A, KMT5C, KNL1, KNSTRN, KNTC1, KPNA2, KREMEN1, KRT23, KRT33A, KRTAP19-1, KTN1, LAIR1, LAIR2, LAMA3, LAMA4, LAMA5, LAMB1, LAMB2, LAMC1, LAMTOR1, LAPTM4A, LAPTM5, LARP4B, LARP6, LAT, LAT2, LAX1, LBP, LBR, LCK, LCN2, LCP1, LCP2, LDB2, LDLR, LGALS1, LGALS12, LGALS9, LGI4, LIFR, LIG1, LILRA4, LILRA5, LILRA6, LILRB1, LILRB2, LIMA1, LIMCH1, LIN7A, LIN9, LIPA, LMNA, LMNB1, LMO7, LNX1, LNX2, LOX, LPAR1, LPAR3, LPAR6, LPCAT2, LPCAT3, LPGAT1, LPL, LPXN, LRCH1, LRG1, LRIF1, LRIG3, LRP1, LRP10, LRP4, LRP5, LRP6, LRRC15, LRRC3, LRRC32, LRRC49, LRRC8D, LRRN1, LSM14B, LST1, LTA4H, LTBP1, LTBP2, LTF, LYL1, LYNX1, LYPLA2, MAB21L2, MACROH2A1, MAD2L1, MAD2L1BP, MAD2L2, MALL, MAMDC2, MANBA, MAOA, MAP1B, MAP2, MAP2K2, MAP2K3, MAP4, MAP4K1, MAP7D3, MAPK14, MAPK1IP1L, MAPKAPK3, MARCHF1, MARCHF3, MARCHF8, MARF1, MARK2, MAS1, MATN2, MBNL3, MBOAT2, MBOAT7, MBP, MCAM, MCEMP1, MCF2L, MCM2, MCM3, MCM4, MCM5, MCM6, MCM7, MCM8, MCOLN1, MCTP2, MCU, MDH2, MECOM, MED12L, MED24, MEF2A, MEF2C, MEFV, MEGF10, MEGF9, MEI1, MELK, MEOX2, MEPE, MET, METAP2, MFAP2, MFGE8, MFHAS1, MFSD2B, MGAT2, MGLL, MGME1, MGST2, MICAL2, MID1IP1, MID2, MIF4GD, MIMS2, MINAR1, MINPP1, MIPOL1, MKI67, MKNK2, MKRN1, MKX, MLC1, MLLT6, MLX, MMP16, MMP8, MMRN2, MNAT1, MND1, MNDA, MOB1B, MOCS1, MOSPD1, MPC2, MPDU1, MPDZ, MPEG1, MPHOSPH9, MPO, MPP1, MPRIP, MPZL2, MRAP, MRC1, MRGPRD, MROH1, MRPL22, MRPL23, MRPL34, MRPS11, MRTFA, MS4A1, MS4A3, MSRA, MSRB1, MT-ND2, MT1A, MT1E, MT1G, MT1M, MT2A, MTM1, MTMR1, MTUS1, MTX1, MUSTN1, MXI1, MXRA7, MYB, MYBL2, MYCT1, MYD88, MYEF2, MYH11, MYH4, MYL4, MYL9, MYO10, MYO19, MYO1B, MYO1C, MYO1D, MYO1E, MYO1F, MYO1G, MYO5C, MYO6, MYO9A, MYOF, MYOM1, MYRIP, MYSM1, MZB1, NAA50, NACC1, NAGK, NAP1L4, NAPA, NARF, NAT1, NAV1, NBEAL2, NCALD, NCAM1, NCAPD2, NCAPG, NCAPG2, NCAPH, NCEH1, NCF1, NCF2, NCF4, NCKAP1, NCKAP1L, NCLN, NCOA4, NDC80, NDE1, NDNF, NDOR1, NDRG2, NDRG4, NDUFA2, NECTIN1, NECTIN3, NEIL3, NEK2, NELL2, NEMP1, NEO1, NES, NET1, NF1, NFAM1, NFE2, NFE2L1, NFIB, NGEF, NGLY1, NHERF1, NHERF2, NHSL1, NINJ2, NKG7, NLRC4, NLRP12, NME4, NME6, NMNAT2, NMUR2, NNMT, NOP16, NOS3, NOSTRIN, NPIPA8, NPL, NPNT, NPR1, NPR2, NPRL3, NPY1R, NR1D2, NR4A1, NR4A3, NR5A2, NRM, NRN1, NRP1, NRP2, NSD2, NSUN5, NT5C3B, NT5E, NTN4, NTRK2, NUAK1, NUCB2, NUDT19, NUDT7, NUF2, NUP210, NUP43, NUP50, NUP88, NUSAP1, OAZ1, ODF2L, OLFM4, OLR1, OMD, OR11H1, OR11H2, OR2G3, OR4F5, OR4Q3, OR51E1, OR56A5, OR5V1, OR6C3, ORAI1, ORC1, ORC6, ORM1, ORMDL2, OSBP2, OSBPL10, OSCAR, OSMR, OTUD7B, OTULINL, OVOL2, P2RX1, P2RY13, P2RY2, P2RY8, P4HA2, P4HB, PABPC1, PADI2, PADI4, PAG1, PAICS, PAK1, PALD1, PALM2AKAP2, PALMD, PAM, PAMR1, PAQR9, PARD3, PARM1, PARPBP, PARVA, PARVG, PATZ1, PCBD2, PCDH1, PCDH12, PCDH18, PCDH19, PCDH7, PCDHB14, PCDHB15, PCDHB16, PCDHB8, PCDHB9, PCGF5, PCNA, PDE10A, PDE1C, PDE2A, PDE3A, PDE4DIP, PDE5A, PDE8A, PDE8B, PDE9A, PDGFA, PDGFB, PDGFD, PDGFRA, PDGFRB, PDLIM3, PDLIM5, PDP2, PDZD2, PDZD8, PDZRN4, PEA15, PER3, PEX16, PEX5, PF4, PF4V1, PFDN6, PFKFB2, PFN1, PFN2, PGAP1, PGD, PGF, PGLYRP1, PGM5, PGP, PGR, PHC3, PHEX, PHKA2, PHKG2, PHLDB1, PI4K2A, PIAS1, PIBF1, PIK3R1, PIK3R3, PIK3R5, PILRA, PILRB, PIM1, PIM2, PIP4K2A, PIP4P2, PIP5K1B, PITHD1, PITPNB, PIWIL4, PKD2, PKIG, PKLR, PKM, PKP1, PKP2, PLA2G5, PLA2G7, PLA2R1, PLAC8, PLAGL2, PLAT, PLB1, PLBD1, PLCB1, PLCB4, PLCXD3, PLEC, PLEK, PLEK2, PLEKHA5, PLEKHA6, PLEKHG1, PLIN1, PLK1, PLK2, PLK4, PLN, PLOD2, PLP2, PLPP2, PLPP4, PLS3, PLVAP, PLXNA2, PLXNC1, PNMA1, PNP, POC1A, PODXL, POLD2, POLE, POLH, POLQ, POLR1H, POMT2, PON3, PPARG, PPAT, PPDPF, PPFIA2, PPFIBP1, PPIC, PPIF, PPM1H, PPM1M, PPME1, PPP1CA, PPP1R18, PPP1R1A, PPP2CB, PPP2R3A, PPP6R1, PRC1, PRDM5, PRDX2, PRDX3, PRELID1, PRELID3A, PRELP, PREX2, PRG2, PRG3, PRICKLE2, PRIM1, PRKAA2, PRKCB, PRKCD, PRKCH, PRKCQ, PRKG1, PROS1, PROSER1, PRPF40B, PRPS1, PRPS2, PRR11, PRR13, PRR14, PRRC2A, PRRG1, PRRG4, PRRX1, PRSS35, PRSS57, PRTN3, PRXL2A, PSD3, PSMB3, PSMC3IP, PSMC4, PSMF1, PSRC1, PSTPIP1, PSTPIP2, PTAFR, PTCH1, PTGIS, PTGR1, PTH1R, PTK2B, PTK6, PTPDC1, PTPN13, PTPN14, PTPN21, PTPN22, PTPN3, PTPN6, PTPRB, PTPRC, PTPRD, PTPRG, PTPRK, PTPRM, PTPRS, PTPRZ1, PTTG1, PXDC1, PYCARD, PYGL, PYGM, PZP, QPCT, R3HDM4, RAB27A, RAB32, RAB37, RAB3IP, RAB44, RAB6B, RAC2, RACGAP1, RAD23A, RAD51, RAD51AP1, RALGAPA1, RANBP3L, RAP1GAP2, RAPGEF3, RAPGEF4, RAPGEF5, RAPH1, RARB, RARRES1, RASAL2, RASD1, RASGEF1B, RASGRF2, RASGRP1, RASGRP4, RASL11A, RASSF2, RASSF5, RASSF8, RBBP4, RBBP8, RBFOX2, RBL1, RBM14, RBM38, RBMS2, RBMS3, RBP4, RBP7, RBPMS, RCAN1, RCAN2, RCBTB1, RCC2, RCN3, RCOR1, RECK, RECQL4, RELT, RERG, RERGL, RETN, RETSAT, RFC4, RFC5, RFESD, RFFL, RFLNB, RFTN2, RFWD3, RGS18, RGS22, RGS5, RHAG, RHCE, RHD, RHNO1, RHOB, RHOC, RHOF, RHOG, RHOJ, RHPN1, RIN2, RIN3, RIOK3, RIPOR2, RMI2, RMND5A, RNASE2, RNASE3, RNASE6, RNASEK, RNASET2, RND3, RNF123, RNF150, RNF167, RNF180, RNF182, RNF24, RNFT1, ROBO1, ROBO4, ROPN1L, RPA1, RPA3, RPIA, RPN2, RPS6KA1, RRM1, RRM2, RTN3, RUFY3, RUMY1, RUMY2, RUMY3, RUMY4, RUNDC3B, RUNX1T1, RUSC2, S100A10, S100A11, S100A12, S100A13, S100A8, S100A9, S100P, S1PR1, S1PR4, SACK1D, SAMHD1, SAP130, SASH1, SASH3, SASS6, SATB2, SBDS, SCARA3, SCIMP, SCIN, SCN4A, SCNN1B, SDC2, SEC14L4, SEC22B, SEC24A, SELE, SELENBP1, SELL, SELPLG, SEMA3C, SEMA3D, SEMA3E, SEMA3G, SEMA4A, SEMA4D, SEMA5A, SEMA6A, SEMA6B, SEMA6C, SEMA6D, SERPINA1, SERPINB1, SERPINB10, SERPINB8, SERPINE1, SERPINE2, SERPINF1, SERPINH1, SERPINI1, SERTAD1, SETBP1, SETD7, SF3B4, SFRP4, SFXN1, SGCB, SGCE, SGMS2, SGO1, SGO2, SH3BGRL2, SH3BP4, SH3BP5, SH3D19, SH3PXD2A, SH3RF1, SHANK3, SHC4, SHCBP1, SHE, SHMT2, SHOX2, SHROOM4, SHTN1, SIAH2, SIGLEC10, SIGLEC15, SIPA1L2, SIRPB1, SIRPB2, SKA1, SKA3, SKIL, SKP2, SLA, SLAIN1, SLAMF1, SLAMF6, SLAMF7, SLBP, SLC12A4, SLC14A1, SLC15A4, SLC16A14, SLC16A4, SLC19A1, SLC1A5, SLC22A15, SLC22A16, SLC22A4, SLC25A21, SLC25A25, SLC25A27, SLC25A37, SLC25A38, SLC25A39, SLC26A8, SLC27A2, SLC2A1, SLC2A5, SLC31A1, SLC35A4, SLC35H1, SLC36A1, SLC36A2, SLC37A4, SLC38A1, SLC38A5, SLC39A14, SLC39A3, SLC40A1, SLC43A1, SLC43A3, SLC44A5, SLC47A2, SLC48A1, SLC4A1, SLC5A4, SLC67A2, SLC6A6, SLC6A8, SLC71A2, SLC75A1, SLC7A1, SLC7A2, SLC7A5, SLCO4C1, SLFN13, SLFN14, SLIT2, SLIT3, SLPI, SMAD1, SMAD5, SMAD6, SMAD7, SMAD9, SMARCA1, SMC4, SMOC1, SNAP29, SNAPC1, SNCA, SNCG, SNRPA, SNTB1, SNX20, SNX22, SNX7, SOCS2, SORBS1, SORBS2, SORL1, SOX6, SPAG5, SPARC, SPARCL1, SPATA6, SPATS2L, SPDL1, SPI1, SPIC, SPINT2, SPN, SPNS3, SPP1, SPRED1, SPRED2, SPRR2B, SPRR2D, SPRY1, SPTA1, SPTAN1, SPTB, SPTBN1, SPTLC3, SQOR, SRGAP1, SRGAP3, SRGN, SRL, SSPN, SSR4, SSX5, SSX7, ST3GAL2, ST6GAL2, ST6GALNAC2, ST6GALNAC3, ST6GALNAC4, STAM, STARD13, STARD9, STC1, STEAP1B, STEAP3, STEAP4, STIL, STK10, STK26, STMN1, STOM, STRADB, STX3, STXBP1, STXBP2, STYXL1, SUCNR1, SUGP2, SULF1, SULT1A2, SULT1B1, SULT1C4, SUN1, SUSD3, SUSD5, SV2B, SVEP1, SVIP, SYDE2, SYK, SYNGR1, SYNJ1, SYNM, SYNPO, SYNPO2, SYT11, SYT12, TACC3, TACSTD2, TAF10, TAF12, TAF4, TAFA2, TAGLN, TAL1, TALDO1, TAMALIN, TANC1, TANGO2, TARM1, TBC1D2, TBC1D22B, TBPL1, TBX15, TBX2, TBX3, TBXAS1, TCAF1, TCEA3, TCEANC, TCF19, TCF4, TCL1A, TCN1, TCN2, TCP11L2, TCTN1, TDG, TDRP, TEAD2, TEF, TEK, TENM3, TENT5C, TESC, TESK2, TESPA1, TET3, TFDP1, TFDP2, TFPI2, TFRC, TGFBR2, TGFBR3, TGIF2-RAB5IF, THEMIS2, THOC3, THRB, THSD7A, TIE1, TIMD4, TIMELESS, TIMP3, TIMP4, TINAGL1, TIPARP, TJP1, TK1, TKT, TLR1, TLR3, TLR6, TLR8, TM4SF1, TM4SF18, TMC7, TMC8, TMCC2, TMEM100, TMEM131L, TMEM14B, TMEM150B, TMEM150C, TMEM154, TMEM17, TMEM171, TMEM183A, TMEM204, TMEM216, TMEM229B, TMEM255B, TMEM47, TMEM52B, TMEM67, TMEM71, TMEM97, TMPO, TMTC1, TNC, TNFAIP8, TNFRSF10D, TNFSF13, TNFSF13B, TNFSF14, TNFSF18, TNFSF8, TNMD, TOMM22, TOP2A, TP63, TPD52L1, TPM1, TPM2, TPRG1, TPX2, TRAK2, TRAPPC2, TRDN, TREML2, TRH, TRHDE, TRIB2, TRIM10, TRIM14, TRIM2, TRIM21, TRIM41, TRIM44, TRIM56, TRIM58, TRIM59, TRIP10, TRIP13, TRPC1, TSC22D1, TSC22D3, TSHZ2, TSPAN11, TSPAN12, TSPAN15, TSPAN17, TSPAN18, TSPAN6, TSPAN7, TSPAN9, TSPO, TSPO2, TSPYL2, TSTD1, TTC28, TTK, TTLL12, TTPAL, TTR, TUBA1B, TUBA1C, TUBA4A, TUBB, TUBB1, TUBB4B, TUBG1, TUSC3, TXNDC11, TXNDC5, TXNIP, TXNL4A, TXNL4B, TYMS, TYROBP, UACA, UBE2C, UBE2H, UBE2O, UBE2S, UBE2T, UBL7, UBTD2, UBXN2A, UCP2, UGCG, UGGT2, UHRF1, UNC13B, UNC13D, UNC5B, UNC93B1, UROD, UROS, USP17L15, USP17L17, USP17L19, USP17L21, USP17L23, USP32, USP53, UST, UTP18, UTRN, VAC14, VAMP8, VBP1, VCF1, VIPR1, VIT, VNN2, VRK2, VSIG1, VSTM1, VSTM4, VWF, WAS, WASF3, WBP2, WDR19, WDR76, WEE1, WFS1, WIF1, WIPI1, WLS, WNK1, WRAP73, WWC2, WWTR1, XBP1, XK, XPO6, XPO7, XRCC2, YAP1, YEATS4, YES1, YIF1B, YOD1, YPEL4, YWHAH, ZAP70, ZBP1, ZBTB10, ZBTB16, ZBTB20, ZBTB7A, ZBTB7B, ZBTB8A, ZC2HC1A, ZC3H6, ZCCHC24, ZDHHC13, ZDHHC18, ZDHHC3, ZEB1, ZER1, ZFHX4, ZFP37, ZFPM2, ZFYVE9, ZGRF1, ZHX3, ZIK1, ZKSCAN7, ZNF185, ZNF25, ZNF366, ZNF384, ZNF385A, ZNF385B, ZNF423, ZNF449, ZNF462, ZNF484, ZNF501, ZNF516, ZNF521, ZNF532, ZNF608, ZNF638, ZNF662, ZNF667, ZNF672, ZNF780A, ZNHIT6, ZNRD2, ZSWIM1, ZYX
Column: 41598_2025_96726_MOESM2_ESM.xlsx-Supplementary_Table_S4-Unnamed_4

Genes (447): ABCB1, ABLIM1, ACAD10, ACKR3, ACYP1, ADAM32, ADAMTS1, ADAMTS4, ADARB1, ADGRF5, ADH1B, AFM, AGO4, AGT, AHNAK, AHSP, AIF1, AK1, AKAP7, ALKBH6, ALOX5, AMMECR1, ANKRD29, ANKRD30B, ANKRD30BL, ANTXR1, APOD, APOO, AQP7, ARHGAP42, ARHGEF39, ARID5A, ARRDC3, ATF3, ATOSB, ATP5MGL, ATPSCKMT, B3GALT6, BAG3, BHLHE40, BLOC1S1, BMP3, BRAP, BTG2, CALCRL, CARHSP1, CCL18, CCL2, CCL3, CCL8, CCN1, CCNE1, CD14, CD300LF, CD83, CDA, CDC25C, CDC34, CDC42EP5, CDC7, CDCA8, CDH11, CDH5, CDKN1A, CDKN3, CDON, CENPW, CEP85, CFAP161, CFAP77, CH25H, CHIT1, CHMP2A, CIT, CKAP2L, CLDN11, CLEC1B, CLHC1, CLMP, COA6, COIL, COL8A1, COLEC12, COX8A, CRIP2, CRYAB, CSNK1E, CSRNP1, CTAGE8, CXCL13, CYP27A1, CYP4Z1, DAB2IP, DCBLD1, DCUN1D2, DDIT4, DHRS13, DHRS9, DLL1, DLL4, DLX5, DRC2, DSG4, DUSP1, DUSP5, DYNLRB1, E2F8, EEF1E1, EFHC2, EGR1, EGR2, EGR3, EIF1AY, EMCN, EMP1, EMP2, EPAS1, EPB41L4B, EPCAM, EPHA2, EPS8, ERRFI1, ESRRG, ETV1, EYA1, FAM107A, FAM111B, FAM178B, FAM184A, FAM20C, FANCG, FAP, FBLN1, FBXO32, FBXO48, FGD5, FOS, FOSB, FRRS1, FZD8, GABRB2, GADD45B, GDPD1, GEM, GFI1B, GLDN, GLT8D2, GMPR, GNA14, GP1BA, GP5, GPR84, GPRC5B, GTSE1, GYPB, GYPE, HABP4, HACD1, HBEGF, HCAR2, HECW2, HES1, HEY2, HMGB3, HMOX1, HOXD8, HTN3, ID1, ID3, IER2, IER3, IGFBP5, IL1B, IL6, IMMP1L, INTS7, IQUB, IRF6, ITGA2B, ITGA8, JAM2, JAM3, JUN, JUNB, JUND, KCNH2, KCTD10, KIF21A, KLF10, KLF2, KLF4, KLF9, KNSTRN, KNTC1, LAMA3, LCN2, LDB2, LDLR, LGI4, LGR6, LIMCH1, LMNA, LMO7, LPCAT3, LRP4, LRRC32, LRTM1, LTA4H, LY6G6F, LYSMD4, LYVE1, MAB21L2, MAL, MBD4, MCAM, MFAP3L, MFHAS1, MGST3, MLF1, MMP16, MPHOSPH9, MRPL20, MRPL58, MT-ND6, MT1E, MT1M, MXRA8, MYC, MYH8, MYL4, MYO1C, NAP1L5, NBAS, NCAM1, NDNF, NDRG2, NDUFA2, NECTIN1, NFIB, NGLY1, NLRC5, NLRP12, NOSTRIN, NPHP4, NPRL3, NPTX2, NPY1R, NR4A1, NR4A2, NR4A3, NT5E, OLR1, OR11A1, OR13G1, OR4P4, OR5T1, OR9Q1, OR9Q2, ORC6, OVGP1, OXSM, PAGE3, PALD1, PALMD, PARVA, PBK, PCDH12, PDGFRA, PDGFRB, PDK3, PDZD9, PEA15, PER2, PGBD2, PHLDB1, PHOSPHO1, PI15, PIGU, PIGW, PLAT, PLCB4, PLEKHA6, PLIN1, PLK4, PLN, PLXDC1, PODXL, POLG2, POLR1H, PPIL1, PPP1R3E, PPRC1, PRDM1, PRG3, PRKCQ, PSMD9, PSMG1, PTGIS, PTGR2, PTGS2, PTPN13, PTPN14, PTPRD, PTPRG, PTPRS, PTTG1, PWP2, PYROXD1, QPCT, RAB42, RAD21L1, RANBP3L, RASD1, RASGEF1B, RASSF1, RASSF9, RBFOX2, RBP7, RELT, RERG, RFTN2, RGS16, RHBDL2, RHOJ, RNF167, RNF26, RPAIN, RUMY4, S100A12, S100A13, S1PR1, SACK1D, SATB2, SCIN, SCP2D1, SEMA6A, SERPINE1, SERTAD1, SERTAD3, SFRP4, SGCE, SGK1, SHANK3, SIK1, SKIL, SLC10A6, SLC25A25, SLC27A2, SLC2A14, SLC2A2, SLC2A3, SLC31A1, SLC44A5, SLC61A1, SLC7A1, SLCO4C1, SLF1, SLIRP, SMAD7, SMAP1, SNAI1, SNCAIP, SNRPA, SNRPD3, SNRPF, SNX2, SOCS3, SORBS2, SP7, SPAG5, SPARCL1, SPATA31C2, SPRY1, SPTA1, SQLE, SRGAP3, SRR, STC1, SUV39H2, SYT12, TAC1, TAGLN, TAMALIN, TARBP1, TAS2R14, TBX2, TCAF2, TCN2, TEAD2, TEX30, TFPI2, TIGAR, TIMD4, TIMM13, TIMP3, TINAGL1, TIPARP, TJP1, TLR10, TM4SF1, TMA16, TMEM14C, TNC, TNFAIP3, TNFRSF10D, TNFSF18, TNIK, TNP1, TP63, TREML2, TRIM77, TRMT44, TRPM3, TRPT1, TSC22D1, TSC22D3, TSPAN11, TTC32, TXNIP, UACA, UBE2C, UBQLNL, UBR4, UNC5B, USP17L13, USP17L17, UST, VIPR1, VIT, VPREB3, WASF3, WDR26, WDR5B, WDR72, WIF1, WWTR1, ZBED11, ZBED8L, ZBTB16, ZFHX4, ZFP36, ZFP36L1, ZFP69B, ZHX3, ZNF367, ZNF446, ZNF718
Column: 41598_2025_96726_MOESM2_ESM.xlsx-Supplementary_Table_S5-Unnamed_4

Paper: PMC11978847 (part 1 of 2)
